Paper: PMC12336999
Source: Rummagene, which extracts columns of genes from supplementary tables. Genes are given as human symbols even where the study used another organism, and not in the table's order.

Column: NIHMS2099511-supplement-1.pdf-1-Unnamed_0
Genes (6): METTL22, METTL9, METTL24, METTL6, METTL21A, METTL4

Column: NIHMS2099511-supplement-1.pdf-2-METTL23
Genes (5): METTL1, METTL3, METTL17, METTL16, METTL14

Column: NIHMS2099511-supplement-2.xlsx-SupplTable-S1-Normalized-202401-Unnamed_3
Genes (762): TNIP1, NCOR1, HSD17B10, ACAP2, DCTN2, HNRNPAB, HSPD1, SRP68, PSMB4, VCL, LUC7L2, ENAH, CKAP5, KDM3B, HAUS1, RPL4, USO1, SEC24C, RAB1A, TRAPPC8, EEF1A2, EPB41L2, FXR1, GCN1, EIF3F, LMNA, HNRNPK, NAA10, SCRIB, CLASP1, NASP, PRPF40A, ANXA2, UPF1, DSG1, SEPTIN7, VASP, RUFY1, SAAL1, DNAJA2, IMPDH2, IVNS1ABP, SNRPA1, ERC1, WDHD1, RPL22, PABPC1, MTA2, TJP1, CNOT1, LTBP1, CDC27, RBM27, TNPO1, ATP5F1C, DLGAP5, ELAC2, ARHGAP21, AP2A1, THADA, DIAPH1, EIF3H, TEX264, TBC1D4, PSMD1, CSE1L, EIF5, ECD, HTATSF1, MTHFD1, GPS1, SNRNP70, WBP11, NPM1, CSDE1, ABLIM1, SLC4A1AP, IGF2R, NOMO3, SLAIN1, EIF4B, RPS3, KRT2, MAD1L1, EPPK1, ROCK1, IPO7, CD2BP2, SERF2, FBL, NKRF, RIOK1, TRAF2, SORT1, EEF1D, EMD, BCR, SPAG9, CANX, ITGB1, POLA1, TIMM50, NMT2, SCFD1, H4C1, PCBP1, SRP72, KPNA2, EIF3D, CTR9, ENO1, MRPS27, SNRPB, PRPF6, TRAPPC3, HDGF, EEF2, PPP2CA, ANKFY1, TP53RK, HSPA4, CLASP2, KRT18, TGS1, LRRFIP1, ASPH, NRDC, MCMBP, SMC2, STIM2, KRT1, EEF1G, PLS3, SYNRG, SMC3, LSM14B, UBAP2, DDI2, FASN, ALDOA, AQR, PPM1G, PNN, SLIRP, PPIB, ARFGEF2, EFTUD2, XRN2, MCM3, ACIN1, IPO5, THUMPD1, IFIT5, PWP1, CTNNA1, EPS15L1, HNRNPD, YKT6, DNAJC7, XRCC6, RRP1, ANLN, EIF5A, HRNR, UFL1, DCAF5, SV2A, PDIA4, GTF2B, RIF1, PSMD13, CLIP1, STAU2, GPRIN1, MYH14, GATB, USP7, SLK, MAGED2, EIF4G2, PDCL3, RAB35, ROCK2, EIF5B, TMPO, EIF3G, ZC3H18, CSTF3, UBA2, IWS1, MTDH, CLGN, PPP4R2, RCN2, YY1, IRS4, CCDC8, RNF20, RPS18, PSMD6, NUP93, THUMPD3, PSMC1, RPL36A, PALLD, ADD3, LRPPRC, CSTF2, ANKRD17, WDR77, XPO5, TUBA1B, PSMB6, RPS19, ESYT2, SETD2, WAPL, DDX3X, IGF2BP2, RRP9, STRBP, MEPCE, SNUPN, DPYSL2, YWHAQ, STMN1, RPS9, SMC4, FOXP4, SEL1L, QRSL1, SSBP1, DNAAF5, UBR5, FARSB, HNRNPUL2, TAB2, PHAX, PDS5A, CCT2, AKAP8L, UPF3B, PSMB7, ATP1A1, LSM8, TRNT1, LMNB2, CCDC124, POLR3A, PUS1, YWHAH, NSF, KIF4A, CUL4B, ATP2A2, DNAJC21, GANAB, RABGAP1, BUB1B, CCT3, UBE2O, EIF4G1, TRAPPC13, PTMA, LARP1, BTAF1, DYNC2H1, USP5, RELCH, LUC7L3, NDC80, DHX16, NUDC, KRT6C, SNRPD3, PRDX2, GART, MCM5, IQGAP1, SFPQ, TRMT1, PRPF3, HNRNPU, SRRM2, HMMR, CYFIP1, PRPS1, STIP1, HSP90AA1, TRIM21, SRSF9, CLTC, SMC1A, HSPA5, DYNC1H1, KLC4, LIN28B, TAB3, PSMA6, RTCB, NUDT21, TFIP11, NSRP1, POLE, MMS19, HDLBP, RPL26, MOV10, AP3D1, LDHB, TXLNA, TARS2, SPINDOC, DYNC1I2, BCOR, TTN, FDFT1, PA2G4, AHCY, HSPA9, MYBBP1A, PDLIM5, RRBP1, NAP1L4, ATG9A, RPS7, P4HB, PRKDC, HCFC1, MYH9, XPO6, REPS1, CCDC6, IGF2BP1, PTS, ZFR, UBAP2L, SNRPF, UTRN, PPP6R3, MRM3, LEO1, SNRPB2, COPS3, PAICS, TXN, SMC6, EIF4G3, RIGI, HNRNPA2B1, JUP, MSH2, IGF2BP3, PSMB1, ATP2B1, ALDH9A1, GIGYF2, DHX30, LAP3, SUPT6H, RPA1, MAP4, DSG2, TAB1, KRT17, GPKOW, SF3A1, SART3, TFG, PKM, HSP90B1, PSMA4, ADD1, TNRC6B, GSDMA, VAPB, SEC62, PIP5K1A, RSL1D1, SRP14, CBS, HADHB, VCP, SGPL1, IGF1R, GPHN, YBX1, GLG1, HEATR3, ILF3, MSH3, ZRANB2, EIF3I, STK38L, ACACA, SNRPA, CAD, PDIA6, TRIP13, CALD1, AKAP12, STRAP, EML4, NCAPG, QPCTL, FLNA, SLFN11, NCAPH, PHGDH, GPRASP2, DCAF7, ZYX, G3BP1, TPI1, TRIR, DHX9, BIRC6, ARHGEF2, SRSF1, POLR2B, SNRNP200, TCERG1, RBM3, PSMD3, KRT16, CALML5, STX12, CPSF7, CHD4, HNRNPA0, BCAP31, USP15, SND1, SRP54, HSPA1A, MCM6, DIS3L2, KPNB1, LONP1, HNRNPC, PRMT1, HNRNPUL1, PGRMC1, PSMD2, RPL6, MRE11, CCT6A, YBX3, SSB, RBM10, DDB1, ZC3H11A, AFDN, DDX1, BAG6, STUB1, OTUD4, COPG1, HMGN5, PUM2, RBMX, SRRT, QSER1, COPB1, PPP4R3A, EDRF1, ERCC6L, SNRPD1, HUWE1, RPN1, ACTB, GOLGA2, RPL10, PPM1B, FLNC, EIF3E, CCDC88A, KRT10, SHMT2, HNRNPM, AHNAK, CAST, TRIM33, KRT77, AMOT, KLC1, DSP, CLNS1A, CKAP2, CDKN2AIP, DHX36, SRP19, CAND1, KIF5B, TLK2, SLAIN2, KHDRBS1, LMO7, HSP90AB1, CDK9, HSPA8, LRRC59, EIF3C, AIFM1, CEP70, MORF4L2, PPP1R12A, FKBP3, PPP4R1, TCP1, CLUH, KRI1, PI4KA, SERBP1, KHSRP, U2SURP, HOMER1, RBM6, HNRNPR, DDX5, CALU, RAB11FIP1, EIF3L, YWHAB, CCDC47, PPIL4, COPB2, RPL5, KRT5, PSMC5, PSMC2, UNC45A, KRT9, SSRP1, TRUB1, WDR43, HSD17B4, FUS, EIF2B4, EIF3A, FMR1, KIF2C, SRSF4, TCOF1, ACTR1A, TUT4, DTD1, EIF2B1, SMARCA4, ATP5F1A, PRPF8, NUP153, SNW1, CCDC117, THRAP3, TRAFD1, MAP7D1, DHX38, RBM34, WASHC5, XRN1, SUPT16H, CCT5, MAP7, KPNA6, RANBP2, IPO11, CAMSAP3, TUFM, YWHAG, EPS15, CALR, DOCK7, EZR, FKBP4, PSMB3, DDX19B, NSUN2, DNAJB11, RPS28, MYH10, RPL13, CIRBP, EEF1B2, CPSF6, RBM39, VIM, C17orf75, CNBP, ATXN2L, GDI2, RAD50, PRMT5, PURB, CORO1C, RPS4X, GTF2F1, NUP50, EIF2S2, PTGFRN, DDX21, PTK7, CD2AP, SRP9, NMT1, SNRPD2, SF3B2, NUCLEOLIN, TRIM28, YARS1, PRRC2C, PRC1, LIMA1, LRBA, CCDC22, RTRAF, PHB2, BUB3, LNPK, HADHA, YTHDF1, VARS1, RBM4, CAMK2D, FLNB, CCT7, EIF4A1, SF3B1, PPFIA1, DBN1, ECH1, SIRT1, DOCK11, H1-2, SDHA, TUBB, SPIN1, DCTN1, SEPTIN9, XRCC5, TLN1, HMGN1, DNAJA1, ABRAXAS2, SLC3A2, SEC31A, PPP2R1B, TRMT10C, FAF1, C1QBP, EIF2S1, OPTN, SAP18, PGAM1, KRT8, PSMC4, SEC61B, ACTN4, MRPS5, MSH6, COPS5, PJA2, STK38, IPO9, PYM1, SEPSECS, KRT83, NELFE, PSMA1, RPL34, BAG3, BABAM1, YTHDC2, NUF2, AARS1, OAT, HNRNPA3, ARCN1, EIF3B, FAM3C, FLII, NONO, EPRS1, KRT14, MCM4, NAA15, LARP7, MCM2, RALY, TRAPPC12, WRNIP1, RNF40, M6PR, CCT4, GEMIN5, MRPS2, SEC13, SRRM1, HNRNPH1, SRSF3, RO60, ZNF511, TFRC, RBM26, TACC3, SEC61A1, RCN1, MATR3, SF3B3, PRKCSH, TARDBP, MCM7, FANCD2, POP1, RAD23B, CCAR2, CIP2A, ARHGAP17, USP10, GATAD2A, GTF2I, DNMT1, BASP1, RPS3A, TMX3, MAP3K7, FANCI, PRPF31, LMAN1, TARS1, HNRNPA1, PARP1, PPP2R1A, METTL16, RNF213, YWHAE, USP9X, BCLAF1, OLA1, CCT8, NOP56, TLE3, COPG2, HECTD1, KIF11, RABEP2, HSPH1, XPO7, GAPDH, CAP1, CAND2, PTRH2, DHX15, MARCKS, ACLY, KRT80, PRKRA, ATP5F1B, RDH14, FNBP4, COPA, PRRC2A
